Source: Rummagene, which extracts columns of genes from supplementary tables. Genes are given as human symbols even where the study used another organism, and not in the table's order.

Genes (299): GM2A, TXNIP, ANKRD46, JUN, SEMA7A, PCYOX1, PCDH7, LTBP1, IL6ST, TIMP2, SNN, MCAM, TLCD2, ASS1, FAM81A, NRP2, PCDHB14, ITGA1, LPIN2, FOXO1, BLOC1S6, GDF15, ARVCF, TGFBR2, B4GALT6, SLC16A10, USP1, H3-3A, CEP70, NNMT, NT5DC2, SNX24, TOB1, FAM3C, ZNF528, PPM1H, EAF1, ATP6V0E1, HDDC2, CARHSP1, ZNF585A, SLC2A13, TOMM20, TFPI, ANKRD40, MYEOV, COL6A3, C6orf120, SPARC, SLC2A6, GLUD1, HIPK1, XYLT2, EIF3A, OSCAR, COXFA4L2, TRAPPC6B, ADAM23, LUM, ZFYVE21, HSPA1B, ST8SIA4, KPNA4, KIAA0319L, RRM2B, CDC42SE1, GNAI3, CLDN1, ATP6V1G1, ANXA1, RPS27L, FLNB, NEK7, DUSP10, COL18A1, PIBF1, KMT5A, ANKRD52, WNK4, HIPK3, CBL, ANKRD55, TPD52, PANX1, SKA1, FGF21, CLDN12, TTC33, ACVR2B, IDUA, CMTM4, CD46, FOSL1, PTPN11, IMP3, IER2, DPYSL5, EPHA2, BTG2, MXD4, SPAG9, FEM1B, FMR1, ABCC2, TRIM2, DENND6A, BTAF1, LIMK1, DLGAP4, RNF169, BICD2, DMBT1, ITGB8, ATP6AP1, BLTP3A, MTX3, RUMY1, ZNF529, S100A1, RRAGD, FAM78A, ZNF518B, ERN1, OSTM1, CLIC4, NUPR1, SPIRE2, MREG, WDR37, ETS1, PXMP4, DUSP3, ST3GAL5, TMCC1, RSL24D1, CROT, ARL4C, ZNF274, ABL2, ABI2, ABCC5, HOXB8, SMG1, GOLM1, KLHL5, CYRIB, PLCXD2, MMP8, IQGAP3, RALGDS, ARPC1A, SCAMP5, PAWR, TENT5A, BRD4, KLHL31, ARID3A, STK38L, LPCAT1, TOR2A, ACVR1C, ZNF420, EFCAB14, KLHL12, FAM135A, COL5A3, ATP6V0D1, TENT5C, TRERF1, MNAT1, TULP3, RECK, TBC1D13, PBXIP1, DPAGT1, CAV2, SPON2, NCEH1, CCNE1, AGPAT3, CDV3, ROBO3, KLF15, OXCT1, CERK, SENP7, UNC13D, SYNE1, SEMA3C, SORL1, ZNF568, ADORA2B, ASB13, TMEM245, SSR1, TIMM9, LACC1, HEG1, FRAT2, GFPT1, DAZAP2, NCAM1, ABHD14B, DCP2, TNFSF9, GLI1, MRPL45, GLB1, HMGA2, TPRG1L, NETO2, MYNN, NT5E, FAM234B, STRIP2, DOCK10, OAF, SESN1, UBE4A, SLC38A2, CPPED1, SCML1, ERRFI1, MINDY2, PODXL2, FARSB, TMEM64, IER3, SNAPC1, FUCA1, APMAP, SOCS2, TUSC2, KRT86, MIGA1, MAPK4, SORT1, TNFRSF19, LRRC20, NUP43, PPP2CA, ERBIN, CCDC181, SLC22A15, CERCAM, SSUH2, RNF145, ABCB9, ZC3HAV1, HIC2, PIP5K1C, ADAM19, ATOX1, KRT81, GNS, MDK, HMGCR, UPP1, FCRLA, CASP7, CYBRD1, ENC1, DLC1, TP53INP1, WASF2, SMOX, SRD5A1, PRR13, HSPA8, SERPINI1, RAB4A, VANGL1, NEDD4, SLC25A13, FAM222B, HAPLN3, TSN, AJUBA, RAD23A, ALK, GALNT7, CHST2, ASAH1, KAT2B, RPL22L1, CASC3, TMEM184A, SORBS2, LIPA, AKNA, EVA1A, REEP3, CPEB4, SYT3, TCN1, CLOCK, ANXA2, EGR1, FSTL3
Column: cddis2017521x2.xlsx-Foglio1-Unnamed_1
Caption: Click here for additional data file

Paper: PMC5775405
